Paper: PMC9467943
Source: Rummagene, which extracts columns of genes from supplementary tables. Genes are given as human symbols even where the study used another organism, and not in the table's order.

Column: 415_2022_Article_11190.nxml--Marker
Genes (5): CD4 CD38 CD8A B3GAT1 OCA2
